Source: Rummagene, which extracts columns of genes from supplementary tables. Genes are given as human symbols even where the study used another organism, and not in the table's order.

Genes (27): CCL11, CCL2, CCL20, CCL24, CCL3, CCL4, CRP, CXCL1, CXCL10, CXCL2, CXCL8, CXCL9, IL10, IL13, IL15, IL17A, IL18, IL2, IL31, IL4, IL5, IL6, TNFRSF1A, TNFRSF8, TNFSF13B, TSLP, VEGFD
Column: 41398_2022_1968_MOESM1_ESM.docx-0-
Caption: Of the 4**1**  Supplementary figure legends and tables

Paper: PMC9135722
